Gene lists read by software from the paper's tables and supplementary files (Rummagene). Names were converted to human gene symbols, whatever the organism studied; row order is not kept.

Genes (7): ALK, AKT1, CDH1, CDKN2A, BRAF, ATM, APC
Column: 13073_2016_333_MOESM2_ESM.docx-0-ABL1

Genes (7): ERBB4, FGFR2, FGFR1, ERBB2, CTNNB1, FBXW7, EGFR
Column: 13073_2016_333_MOESM2_ESM.docx-0-CSF1R

Genes (7): HRAS, GNAS, GNAQ, FLT3, GNA11, IDH1, HNF1A
Column: 13073_2016_333_MOESM2_ESM.docx-0-FGFR3

Genes (7): MLH1, KRAS, MET, KIT, JAK3, MPL, KDR
Column: 13073_2016_333_MOESM2_ESM.docx-0-JAK2

Genes (7): PTPN11, NRAS, RB1, PTEN, NPM1, PIK3CA, PDGFRA
Column: 13073_2016_333_MOESM2_ESM.docx-0-NOTCH1

Genes (7): SRC, TP53, STK11, VHL, SMARCB1, SMO, SMAD4
Column: 13073_2016_333_MOESM2_ESM.docx-0-RET

Genes (29): APC, ASXL1, AURKB, ARID1A, BCL2, BCL2L1, BCL6, ARAF, BAP1, AURKA, B2M, BLM, ATM, BRCA1, ARID2, ARID1B, AKT3, BCL2L12, BCOR, BMPR1A, ATRX, AR, ALOX12B, BCORL1, AKT2, AKT1, BRAF, AXL, ALK
Column: 13073_2016_333_MOESM1_ESM.docx-0-ABL1

Genes (29): CDKN2A, CCND1, BRD4, CD274, CDKN1B, CDK9, CDK5, CDK2, CCND3, CCND2, CD58, BUB1B, CDKN1A, CD79B, BRIP1, CADM2, CDK1, CDK4, CDKN2B, CBL, CBLB, CDC73, CEBPA, CCNE1, CDK6, CDKN1C, CDH1, CARD11, CDKN2C
Column: 13073_2016_333_MOESM1_ESM.docx-0-BRCA2

Genes (29): CYLD, DICER1, CRTC2, EPHA7, CREBBP, ERCC3, CSF3R, ERBB4, EED, EPHA5, DDB2, EGFR, CSF1R, ERBB2, CRTC1, CIITA, DEPDC5, DDR2, DMD, ERBB3, EP300, CRLF2, DNMT3A, EPHA3, CRKL, CTNNB1, DIS3, CUX1, ERCC2
Column: 13073_2016_333_MOESM1_ESM.docx-0-CHEK2

Genes (29): EXT1, FGFR4, FANCA, FANCF, FANCC, FH, FANCG, ETV6, TENT5C, EZH2, ESR1, ETV1, ERCC5, FKBP9, FANCD2, FLT1, FAS, FANCE, FLT4, ETV4, FLT3, EXT2, ETV5, EWSR1, FBXW7, FGFR1, FLCN, FGFR2, FGFR3
Column: 13073_2016_333_MOESM1_ESM.docx-0-ERCC4

Genes (29): H3-3A, HRAS, KDR, IDH1, IKZF3, GNA11, GNAS, KCNIP1, INSIG1, ID3, KDM5C, JAK2, GLI2, GSTM5, KDM6A, IKZF1, GNAQ, IDH2, GLI3, GATA3, GATA4, RACK1, HNF1A, GLI1, JAK3, GATA6, KDM6B, IGF1R, GPC3
Column: 13073_2016_333_MOESM1_ESM.docx-0-FUS

Genes (27): MPL, MUTYH, MAP3K1, LMO3, KIT, MDM2, KMT2A, MAP2K1, MSH6, MCL1, MAPK1, MYC, LMO2, MEN1, LMO1, MTOR, MYBL1, MSH2, MITF, MET, MYB, KRAS, MECOM, MAP2K4, MDM4, MLH1, MEF2B
Column: 13073_2016_333_MOESM1_ESM.docx-0-KEAP1

Genes (29): PBRM1, PALB2, PDGFRA, NFKBIZ, NTRK1, NFKBIA, PDCD1LG2, NRAS, NKX2-1, MYCN, PRKN, NF1, NTRK3, PHF6, NEGR1, NPRL2, NOTCH1, PDGFRB, PIK3C2B, NTRK2, PAX5, MYD88, NPM1, NPRL3, NOTCH2, NF2, NFE2L2, PHOX2B, NBN
Column: 13073_2016_333_MOESM1_ESM.docx-0-MYCL1

Genes (29): PTCH1, PRKCI, PMS1, QKI, RECQL4, RARA, PTPN11, RB1, PIK3R1, PRPF8, RBL2, PRAME, PTK2, PRDM1, PRKDC, PTPRD, PRKAR1A, PNRC1, PTEN, PMS2, REL, RAF1, PRKCZ, RAD21, PSMD13, RET, PIM1, PRPF40B, PRF1
Column: 13073_2016_333_MOESM1_ESM.docx-0-PIK3CA

Genes (29): SMAD2, RPL26, SH2B3, SRC, SDHB, RHPN2, SOX9, SLITRK6, SMARCB1, SF1, SF3B1, RHEB, SDHAF2, SETD2, SMC1A, RUNX1, SMAD4, SOCS1, SETBP1, SOX2, SMARCA4, SDHA, SMC3, ROS1, SMO, SBDS, SQSTM1, SDHC, SDHD
Column: 13073_2016_333_MOESM1_ESM.docx-0-RFWD2

Genes (28): WT1, STAG1, XPO1, TCF7L1, TET2, ZNF217, ZNF708, TCF7L2, SUFU, STAT6, STAT3, TP53, STAG2, TCF3, TERT, TSC2, TSC1, SYK, WRN, XPA, ZRSR2, TNFAIP3, VHL, TLR4, SUZ12, U2AF1, STK11, XPC
Column: 13073_2016_333_MOESM1_ESM.docx-0-SRSF2

Paper: PMC4962446
